Paper: PMC4565851
Gene lists read by software from the paper's tables and supplementary files (Rummagene). Names were converted to human gene symbols, whatever the organism studied; row order is not kept.

Column: jcav06p1011.nxml--Gene
Caption: To identify the genes regulated by SR-T100, A**2**  The 131 genes downregulated in response to SR-T100 treatment in A2780CP70 cellsC1ORF24DDIT3ZNF627ITGAVSLC39A14LOC727758IRF2BP2WARSCBLBSLC6A9TUBE1SLC38A1MUC15COL5A2TRIB3TNFRSF19SLC7A1CHD9HOXC6PABPC1LGARSCLDN1RCOR2PRKDCCEBPGTCEA1UHRF1BP1HNRPDLLOC653103TNFRSF10BGPT2LRBAAARSKCTD3SESN2SERPINF1SMARCA1TRUB1SARSVEZTXBP1MLLT10KDM5BZZZ3ZCCHC8YY1AP1RAS1P1TNFSF18SCRN1CHAC1PLK2BNIP2SERINC1ZFP90ETV5FASNUBR4AKNAACLY1ARSBRSK1ABCA1KATNB1SLC1A5DFNA5LOC650215
Genes (56): ADGRG6, ADM2, ARHGEF2, ASNS, ATF3, BTG1, CALCRL, CALD1, CEBPB, CGGBP1, CLIC4, CNOT1, CNTNAP1, COL11A1, COL3A1, CTDSP2, DDIT4, DDR2, DYNC1H1, EPRS1, FBXO11, FGF21, FOXO3, GRPEL2, HERPUD1, IFIT2, IL21R, INHBE, ITGA5, KLF9, LONP1, MTHFD2, NIBAN1, NT5C2, PCK2, PDE4D, PHGDH, PPP1R15A, PSAT1, PSPH, RAD21, SEZ6L2, SLC38A2, SLC3A2, SLC7A5, SPRY2, SREBF1, STARD4, TSC22D1, TSC22D3, TTC39B, TXNIP, ULBP1, ULK1, ZFP69B, ZNF827

Column: jcav06p1011.nxml--Gene_1
Genes (58): AARS1, ABCA1, ACLY, AKNA, BLTP3A, BNIP2, BRSK1, CBLB, CEBPG, CHAC1, CHD9, CLDN1, COL5A2, DDIT3, ETV5, FASN, GPT2, GSDME, HNRNPDL, HOXC6, IRF2BP2, ITGAV, KATNB1, KCTD3, KDM5B, LRBA, MLLT10, MUC15, PABPC1L, PLK2, PRKDC, RCOR2, SCRN1, SERINC1, SERPINF1, SESN2, SLC1A5, SLC38A1, SLC39A14, SLC6A9, SLC7A1, SMARCA1, TCEA1, TNFRSF10B, TNFRSF19, TNFSF18, TRIB3, TRUB1, TUBE1, UBR4, VEZT, WARS1, XBP1, YY1AP1, ZCCHC8, ZFP90, ZNF627, ZZZ3
